Paper: PMC2735950
Gene lists read by software from the paper's tables and supplementary files (Rummagene). Names were converted to human gene symbols, whatever the organism studied; row order is not kept.

Column: bbi-2008-203.nxml--Gene
Caption: occurrences in the literature (Table 2) and the vertex degree in the co-occurrence network (**Table 3**)  Genes with highest co-occurrence network vertex degreeCDKN3CDC2CCNB1LGALS1MYBL2MYCTK1TOP2ACDC20TTK
Genes (9): TOP2A TK1 MYC TTK LGALS1 MYBL2 CDKN3 CDC20 CCNB1
